Paper: PMC12590675
Gene lists read by software from the paper's tables and supplementary files (Rummagene). Names were converted to human gene symbols, whatever the organism studied; row order is not kept.

Column: 12866_2025_4412_MOESM3_ESM.docx-0-Gene_Name
Genes (8): S100A1, ADH1B, MYOM1, CEBPB, SERPINE1, ACLY, PTGFR, CKS1B
